Source: Rummagene, which extracts columns of genes from supplementary tables. Genes are given as human symbols even where the study used another organism, and not in the table's order.

Genes (416): AAMP, AAR2, ABCA3, ABCF3, ACACA, ACLY, ACTG1, ACTN1, AGBL5, AGFG2, ALDOA, ALDOC, ALKBH4, ANKRD52, ANO7, ANXA11, ANXA6, AP1B1, AP2M1, AP2S1, APEH, APOBEC3C, ARF3, ARHGAP27, ARHGAP9, ARRB1, ASF1B, ASL, ATAD3A, ATG2A, ATP13A2, ATP5MC3, BAG6, BCAR1, BCKDK, BLTP2, BRI3BP, C11orf24, C1QBP, C1QL1, CAD, CALM3, CAPNS1, CARD6, CBR1, CCDC167, CCDC85C, CCDC86, CCL2, CCL5, CCM2, CCNF, CCT3, CCT7, CDC42EP4, CDK2AP1, CDK9, CELSR2, CENPB, CES2, CFL1, CHD4, CHMP2A, CHPF2, CHST12, CKB, CLN3, CNP, COA4, COASY, COPS7A, CORO1B, CREB3, CSPG5, DAB2IP, DAXX, DBNDD1, DCTN1, DDB1, DDN, DDX54, DDX60, DGCR6L, DHCR7, DHDDS, DHRS11, DHX30, DHX37, DHX38, DNAJC14, DPP3, DTX4, DUSP7, DYNLL1, EBP, EDC4, EEF2K, EEFSEC, EGLN3, EHD1, EHD2, EHF, EIF3B, EIF4EBP2, EIF4G1, EIF5AL1, ELAC2, EMP3, ENO1, ENTREP3, EPHX1, EPOP, EPPK1, EPS8L2, ERG28, ESS2, ESYT1, EXOC7, EXOSC4, EZR, FADS2, FAM222B, FARSA, FASN, FASTKD4, FBXW9, FDPS, FGFBP1, FHOD1, FKBP4, FKBPL, FLOT2, FLRT3, FOXJ2, FPGS, FSTL4, FTSJ3, G6PC3, GAL, GALE, GAPDH, GCAT, GCN1, GFUS, GJC2, GLUL, GNE, GPI, GPKOW, GPS1, GSTM1, GTF3C5, GYS1, HADH, HCFC1, HDGF, HMBS, HNF1B, HNRNPUL1, HOXB13, HPDL, HRAS, HSPB7, HYAL1, IDH2, IKBKG, IMP3, IMPDH1, INTS1, IP6K1, IPO13, IRF2BP1, ISG15, ISOC2, KCNIP3, KCTD11, KCTD21, KDM1A, KHSRP, KIAA0930, KIAA1549, KIF1C, KRT18, KRT8, LAPTM4B, LASP1, LIX1L, LLGL2, LMAN2L, LRFN1, LSS, LY6K, LZTS2, MACF1, MAGEA6, MAPK4, MAPK7, MCAT, MEA1, MECR, MED12, MEN1, MFN2, MICOS13, MIEF2, MINDY1, MLF2, MPDU1, MPI, MPV17L2, MRPL17, MRPL23, MRPS12, MT-CO1, MT-ND4, MT-ND4L, MT-ND5, MT-ND6, MTA2, MTCL2, MTHFR, MTX1, MUL1, MVK, MXD4, MYL6, NACC1, NAGS, NF2, NHERF1, NHERF2, NOSIP, NOTCH2, NPR1, NR1H2, NREP, NSDHL, NT5DC2, NUDT16L1, NUDT22, NUDT8, NUP188, NXN, OASL, OGDH, OLFML2A, OPA3, ORAI3, OTX1, PCBP1, PCIF1, PCYT2, PDCD11, PFKL, PFKP, PGAM4, PGD, PGM1, PGP, PHB1, PHF19, PIK3CD, PIMREG, PINK1, PIP4K2B, PKM, PLAAT4, PLEKHF1, PLK1, PLP2, PNPLA6, POLD2, POLR2H, POP7, POR, PPP1CA, PPP2R5D, PPP5C, PPP6R1, PRELID1, PREP, PRMT1, PRMT5, PRORP, PRPF6, PRPF8, PRRC2A, PRUNE1, PSMB3, PSMB5, PSMB6, PSMD13, PSMD2, PSMD3, PSMD4, PTMS, PTPN23, PUF60, QPRT, RAB34, RAB5C, RASSF2, RAVER1, RBM42, RCC1L, RCOR2, RGS3, RITA1, RNF25, RNF31, RNF40, RPS6KA1, RPS6KA4, RPUSD2, RPUSD4, S100A10, S100A3, S100A4, S1PR5, SACK1H, SCAMP3, SCD, SCFD2, SF3B5, SFN, SH3BP5L, SIX1, SKIC2, SLC19A1, SLC25A1, SLC25A10, SLC25A19, SLC29A2, SLC2A1, SLC35A4, SLC37A4, SLC38A5, SLC6A12, SMARCA4, SMPD4, SOX9, SPAG7, SPR, SPRING1, SPSB2, SRM, SRRT, SUFU, SUMO3, SYT12, TADA3, TAOK2, TBC1D10B, TBCB, TBCD, TBL3, TBXA2R, TEAD2, THEM6, THOP1, TMEM102, TNFAIP1, TNIP1, TNNC1, TNS3, TOMM40L, TOR2A, TPI1, TRAPPC1, TRIM14, TRIM21, TRIM28, TRIM32, TRIM47, TRIP6, TRIR, TST, TTC38, TTYH3, TUBA1B, TUBA1C, TUBA4A, TUBB, TUBB4B, TUBG1, TUBGCP2, TUFM, TYMP, TYSND1, UBA1, UBASH3B, UBL4A, UBL7, UBQLN4, UNC119B, UROD, USF1, USP22, USP5, VARS1, VCP, VPS18, VPS51, WDR55, WNT10B, WRAP53, YIF1A, ZBTB3, ZBTB42, ZCCHC24, ZMYM3, ZNF395, ZNF574, ZNF865, ZNFX1, ZNRD2
Column: 41419_2018_976_MOESM1_ESM.docx-0-Gene
Caption: by which ARHGAP9 suppressed HCC cell migration and invasion. By RNA sequencing, 436 (Table **S1**)  Supplemental data

Genes (283): ABITRAM, ADAM33, ADM2, AKAP9, AKTIP, AMOTL2, ANK2, ANKRD1, ANKRD12, ANKRD36, ANXA1, ANXA3, APIP, ARGLU1, ARL5B, ATAD1, ATAD5, ATF3, ATG16L2, AZI2, BACH1, BEND6, BIRC2, BMP2, C4orf33, C5AR1, C9orf85, CAPRIN2, CASP8AP2, CCDC14, CCDC18, CCDC191, CCDC59, CCDC66, CCN1, CCNL1, CCPG1, CDC42SE2, CDKN2AIP, CEBPG, CENPE, CENPU, CEP120, CEP126, CEP135, CEP152, CEP290, CEP295, CEP57, CEP85L, CEP95, CHD1, CHEK1, CHIC1, CHURC1, CIRSR, CKAP2L, CLDN1, CLGN, CLIC4, CNTRL, CPEB4, CPNE7, CREG1, CREG2, CSGALNACT2, CTH, CWC27, CWF19L2, CXCL2, CYP27B1, DAAM1, DCAF16, DCUN1D4, DDR2, DDX21, DEPDC7, DNAH14, DNAJC2, DONSON, DST, DUSP8, EID3, EIF2S2, EIF4G3, EME1, EPRS1, EXOC3L4, EZH1, FAM133B, FBXO5, FGF2, FIP1L1, FRA10AC1, GABBR1, GADD45A, GATAD1, GCC2, GGNBP2, GOLGA4, GOLGA6L9, GOLGA8A, GOLGA8B, GPT, HACD2, HAUS6, HDIP1, HINT3, HNRNPH3, IDH1, IFNGR1, IFRD1, IFT81, IGFBP3, IGFN1, ING5, JMJD1C, JMY, KIF18A, KIF3A, KIZ, KLF4, KLHL3, KTN1, LENG8, LRRIQ1, LTB4R, LUC7L, LUC7L3, LYST, MAP3K2, MAPK6, MARK3, MAT2A, MBD4, MCC, MRNIP, MSH5, MTAP, MTHFD2, N4BP2L2, NAA38, NARS1, NCF2, NCK1, NCOA7, NEBL, NEIL1, NFE2L2, NFIL3, NFKBIZ, NHS, NIBAN1, NIFK, NPIPA1, NPIPB15, NR1D2, NR4A1, NR4A2, NR4A3, NUB1, ODAD2, ODR4, OLR1, ORMDL1, PABPC1L, PABPN1, PAQR6, PAWR, PCID2, PDCD4, PDE10A, PGGT1B, PHF3, PHLDB2, PIBF1, PLCB4, PLD1, PLEKHA5, PNISR, PNN, POLI, PPIG, PPP1R15A, PPP1R15B, PPWD1, PRELID3A, PRELID3B, PSAT1, PTPDC1, PTPN12, PUM3, PYROXD1, QRSL1, RBAK, RBM39, RBM41, RBMS1, RC3H1, RESF1, RFC4, RHOBTB3, RIOK3, RND3, RNF217, ROR1, RPGR, RPL36A, RSL24D1, RSRC1, SAPCD1, SCFD1, SDCCAG8, SEC63, SENP7, SIAH1, SIRT1, SKIC3, SKIL, SLC22A15, SLC25A16, SLC25A27, SLC25A36, SLC2A11, SLC7A11, SLFN5, SMIM20, SNX24, SRFBP1, SRSF5, STC2, STRADA, SYF2, SYNE1, TANK, TAS2R14, TCEA1, TCIM, TENT2, THBS1, THOC1, TMEM168, TMEM242, TMEM267, TMTC2, TNFAIP3, TOP2A, TRAPPC6B, TRIML2, TRMT11, TRMT9B, TSACC, TSEN15, TTC14, TUBE1, TXNDC5, UACA, UFM1, UFSP2, ULBP1, UPF3B, USP15, WDPCP, XPOT, ZC3H15, ZC3H8, ZCCHC7, ZEB1, ZFAND1, ZGRF1, ZMYM5, ZMYM6, ZNF146, ZNF182, ZNF25, ZNF33A, ZNF605, ZNF675, ZNF695, ZNF83, ZNF84, ZRANB2, ZRSR2
Column: 41419_2018_976_MOESM1_ESM.docx-1-Gene
Caption: by which ARHGAP9 suppressed HCC cell migration and invasion. By RNA sequencing, 436 (Table **S1**)  Supplemental data

Paper: PMC6133947
